Source: Rummagene, which extracts columns of genes from supplementary tables. Genes are given as human symbols even where the study used another organism, and not in the table's order.

Genes (550): ABHD5 ABL2 ACOX1 ACP1 ACTN4 ACVR1C ADAM10 ADAM19 ADAM21 ADCYAP1 ADCYAP1R1 ADIPOQ ADM2 ADORA2A ADRA1A ADRA1B ADRA1D ADRB3 AFP AGO2 AGRP AGT AGTR1 AGTRAP AHR AKAP13 AKIRIN2 AKT1 ALOX15B AMOT ANGPT1 ANKS1A ANTXR1 APC APLN APOE AR ARAF AREG ARHGEF1 ARHGEF11 ARHGEF17 ARHGEF28 ARRB1 ARRB2 ASCL2 ATF2 ATF4 ATF7 ATM ATN1 ATP1A2 ATP8A2 AVP AXIN1 B4GALNT1 BAIAP2 BDNF BMAL1 BMP2 BMP4 BMX BRD2 BSCL2 C1QL1 CALCR CAMK4 CAV1 CCK CCKAR CCL5 CCN1 CCR1 CCR4 CD160 CD244 CD28 CD40 CD40LG CD53 CD86 CDH3 CDK9 CDKN2A CEBPA CELA1 CGA CHRM1 CHRM2 CHRM3 CHRM4 CHUK CLEC11A CLOCK CNOT3 CNTF COL18A1 CREB1 CREBBP CREM CRH CRTC1 CRY1 CRY2 CSF1 CSF1R CSF2 CSF2RA CSF2RB CSF3 CSNK1E CTF1 CTNNB1 CXCL12 CXCR4 CYFIP1 CYP2C9 CYSLTR1 CYSLTR2 DAB2 DAB2IP DACH1 DBH DCAF1 DGCR8 DICER1 DLG4 DMD DNAH5 DRD1 DRD3 DTX1 DUSP1 DUSP4 DUSP5 DYNLL1 E2F1 EBI3 EDN1 EDN3 EFNB1 EGF EGFR EGR1 EGR2 EGR4 EHHADH EIF2AK3 EIF5A EIF5A2 ELF2 ELF4 ELK1 ELK3 ELK4 ELL ELP1 EMD EP300 EPGN EPHB1 ERBB2 ERBB3 ERBB4 ESR1 ESR2 ETS2 ETV4 EWSR1 EXOSC10 EZH2 F10 F2 F2R F2RL1 F2RL3 F3 F7 FADD FANCA FAS FASLG FBXO25 FERMT2 FEZF2 FGF1 FGF14 FGF19 FGF2 FGF21 FGFR3 FLI1 FNIP1 FOLR1 FOS FOSL1 FOXO1 FOXO3 FOXO4 FSHR FYN GAB1 GABBR2 GABRG2 GAD1 GALP GATA1 GATA3 GCG GCLC GCLM GCNT1 GDNF GFRA2 GGT1 GH1 GLP1R GNA11 GNA13 GNAO1 GNAQ GNB1 GNB2 GNRH1 GPER1 GPR132 GPR68 GPS1 GRAP GRB10 GRM2 GRM3 GRM5 GUSB H1-1 HCRT HDAC4 HDAC6 HDAC9 HGF HGS HIF1A HIVEP2 HMGA1 HMGN1 HNF4A HOMER2 HOXA10 HOXA5 HOXA9 HRAS HSD17B4 HSP90AA1 HSPBP1 HSPG2 HTR7 HTT IAPP ID1 ID2 ID3 IFNG IGF1 IGF2 IKBKB IKBKG IKZF1 IL11 IL11RA IL17A IL1A IL1B IL1R1 IL2 IL27 IL3 IL4 IL4I1 IL5 IL6 IL6ST INHA INHBC INHBE INS INSR IPMK IRAK4 IRF8 IRS2 ITCH ITGA5 ITK JAK2 JUNB JUND KCNE3 KCNJ2 KIDINS220 KIFAP3 KISS1 KISS1R KITLG KLB KLKB1 LEP LHCGR LIF LIPE LY9 LYL1 MAD2L2 MAP2K1 MAP2K5 MAP3K1 MAPK1 MAPK14 MAPK3 MAPK7 MAPK8 MAPK8IP2 MAPK9 MC1R MECP2 MED1 MED12 MED14 MED26 MEF2A MEF2D MEMO1 MKNK1 MLLT3 MLYCD MNT MPL MRGPRX1 MSTN MTF2 MYC MYD88 MYOC N4BP1 NANOG NCOA6 NEDD9 NEFL NELFE NEU3 NFATC3 NFIB NFKB1 NFKBIA NFYA NGF NKX3-1 NMB NOS1 NPAS2 NPAS3 NPPA NPS NR0B2 NR1D2 NR3C1 NR3C2 NR4A1 NR5A2 NRAS NRG1 NRG2 NRTN NTF3 NTRK1 NTRK2 NUCB2 NUP107 OMG OPRK1 OSM P2RY1 PAF1 PBX2 PDE3A PDE4B PDE6B PDGFB PDX1 PDYN PEA15 PENK PER1 PER2 PER3 PLAG1 PLCG1 POLR2A POMC POU4F3 PPARA PPARG PPP1CA PPP5C PPY PRDM1 PRDM16 PRKACA PRKAG3 PRKCA PRKCB PRKCD PRKCE PRKG2 PRNP PROC PROCR PROK2 PRRX1 PSEN1 PTBP1 PTEN PTGER1 PTGFR PTGS2 PTH PTH1R PTHLH PTK2 PTPN1 PTPN11 PTPRR PTX3 RAB5B RAB7A RAC2 RAF1 RAMP3 RAP1GAP RARA RARG RASA1 RASSF1 RASSF6 REL RELA RET RETNLB RFX2 RHO RING1 RNF40 RORA RORC RPA1 RPE65 RPS6KA2 RPS6KA4 RPS6KA5 RTKN SATB1 SATB2 SBDS SCN1B SCN7A SDC1 SDC4 SELPLG SERPIND1 SFTPA1 SGK1 SH2B2 SIN3A SIN3B SIRT7 SLAMF6 SLC17A6 SLC1A2 SLC30A3 SMAD1 SMAD3 SMAD4 SMARCA4 SNAI1 SOAT1 SOX17 SOX2 SP1 SP3 SPARC SPIB SPTBN1 SRC SRF STAT3 STAT5A STAT6 SUPT16H TACR1 TAX1BP3 TBP TBPL1 TCL1A TEAD4 TEC TET1 TEX11 TFAP2A TFAP4 TGFB1 TGFB1I1 TGFB2 TH THRB TIMELESS TLE1 TLR3 TNF TNFSF11 TOR2A TP53 TP63 TP73 TPM3 TRD TREM1 TRG TRH TSC22D3 TWIST1 UBA6 UBE2V1 UCN2 UTS2 VEGFA VGF VIP VIPR2 WAC WNT1 WNT3A WT1 WWP2 XPA YBX1 YWHAB YY1 YY2 ZNF467 ZNF521 ZYX
Column: mmc7.xlsx-Upstream_Regulators-Upstream_Regulator

Genes (122): ACER2 ADAMTS1 ADAMTS9 ADGB ADIPOR2 ADRA1D AGBL2 ALMS1 APOLD1 ARC ARID3B ARL4D BHLHE22 BMAL1 BOK BTG2 CABP7 CACNA2D1 CBR3 CCDC117 CCN1 CCSER2 CFAP43 CFAP44 CFAP46 CFAP61 CIART CLCA1 CLEC14A CLMP CNTNAP2 COQ10B CPNE4 CPNE7 CSRNP1 DBP DDIT4 DGKG DNAH3 DNAH6 DNAJB1 DRC12 DUSP1 DUSP6 EGR1 EGR2 EGR4 FAM43A FGFR1 FOS GADD45B GADD45G GPATCH4 GPD1 GRIN2A IER2 IER5L IL16 JMJD6 JUNB KCNA2 KLF10 KLF15 KLF4 LMOD1 LONRF2 LSAMP MAS1 MOB3B MTMR2 MYO5A NEUROD6 NNAT NPAS4 NPTXR NR2C2 NR4A1 NRIP3 NT5E OPCML PDK4 PEAK1 PER1 PER2 PEX11A PEX5L PLCH1 PLCXD2 PLEKHF1 PPM1E PPP1R9A PRDM8 PRR14L PTP4A3 PTPDC1 RASGRF2 RASGRP3 RAVER2 RBM24 RGS22 RNF39 SACK1D SEPHS2 SERPINB9 SERTAD1 SGK1 SPAG6 STON1 STOX2 TCP11L1 TEK TMEM215 TNFRSF11A TNR TOB1 TOB2 TRIB1 UBXN2B UHMK1 USP31 ZBTB16 ZYG11B
Column: mmc7.xlsx-Analysis_Ready_Molecules-Symbol

Paper: PMC7086231
